Source: Rummagene, which extracts columns of genes from supplementary tables. Genes are given as human symbols even where the study used another organism, and not in the table's order.

Genes (78): FGF14, UBE2QL1, CSMD2, CREB3L1, SDK1, C9orf50, PPP2R2B, PPP1R16B, ZSCAN12, ALOX5, FGF2, ELOVL2, DAB1, KRABD3, IRF4, ZNF671, AMER2, WNT6, HOXB4, CPEB1, EVX2, JAM3, HPSE2, JAM2, CLIP4, LINGO3, LONRF2, KCNQ5, WNT2, ELOVL4, KCNK9, ZFP82, SOX5, LIFR, SLC9A3, PRKCB, GFRA2, CLEC2L, OPCML, ZNF385B, DLGAP2, SEPTIN9, VGLL2, TFPI2, AJAP1, SPX, MLH1, CHST11, POU3F1, ABCB1, SFMBT2, APBB1IP, ITGA4, CUX2, RUBCNL, IKZF1, PREX1, CPXM1, PTPN5, MATK, NRCAM, ITGA9, FGF3, ZEB2, ZNF804A, USP44, NPBWR1, PAQR9, ZNF536, CTNND2, PLXNC1, ASCL1, ZNF529, BEND4, KRT7, AKR1B1, GABBR2, CD34
Column: mmc2.xlsx-Table_S1-Unnamed_10

Paper: PMC12774679
